Gene lists read by software from the paper's tables and supplementary files (Rummagene). Names were converted to human gene symbols, whatever the organism studied; row order is not kept.

Genes (684): ABL1, ABR, ACACA, ACACB, ACAD11, ACBD7, ACTR8, ACTRT3, ADM2, ADORA1, ADRB2, AGAP4, AGAP6, AGTPBP1, AHR, AIRE, AJUBA, AKAP13, AKR1D1, ALDH1L2, ALDH4A1, ALDOC, ALG3, ALOX15B, ALS2, AMMECR1L, AMOTL2, ANGPT1, ANKRD11, ANKRD12, ANKRD30B, AP1B1, AP1S2, AP3S2, APBB3, ARFGAP2, ARFGEF1, ARHGAP33, ARHGEF16, ARID5B, ARIH2, ARL17B, ART3, ASAP3, ASB7, ASCC2, ASIC1, ASMTL, ASPHD1, ATF6B, ATP13A5, ATP6V0A1, ATP6V1C2, ATXN1, ATXN2, AZI2, B3GALNT1, BANP, BASP1, BAZ2B, BCAT1, BIRC3, BLTP3A, BMP7, BNIPL, BRD9, BTG1, BTN2A1, BTN2A2, CABYR, CALML4, CAMK1G, CAPS, CAPS2, CARD9, CASP1, CASZ1, CBLB, CCBE1, CCDC121, CCDC28B, CCDC92, CCL2, CCL20, CCL5, CCN2, CCNL1, CCR6, CD44, CD47, CD59, CD68, CDAN1, CDC20, CDK10, CDK5RAP2, CDKN2B, CDR2L, CDT1, CEACAM1, CEBPB, CEP152, CEP72, CEP85, CEP95, CFB, CGNL1, CHAF1A, CHI3L1, CHI3L2, CHRNA3, CLASP1, CLCN7, CLDN15, CLDN3, CLEC16A, CLIP4, CLK3, CLYBL, CMKLR2, CNKSR3, CNOT4, CNTNAP1, COL14A1, COL16A1, COX19, CPSF1, CRCP, CREB1, CREB3, CREBL2, CSF2RA, CSF3R, CSNK1D, CSNK1E, CSRNP1, CSTF3, CTBP2, CTDSP2, CTH, CTNNA1, CUEDC1, CX3CL1, CXCL1, CXCL16, CXCL8, CYB5R2, CYP11A1, CYP1A1, CYP2J2, CYP4V2, CYYR1, DAGLA, DAGLB, DAPP1, DCAF11, DCLRE1A, DCLRE1C, DDIT3, DDIT4L, DDX19A, DDX54, DECR2, DEFB1, DENND4C, DENR, DEPTOR, DHRS13, DHX34, DHX40, DIP2B, DLG5, DMC1, DMTF1, DNA2, DNAJB12, DOCK11, DOLPP1, DOP1B, DPP7, DTWD2, DTX2, DUSP11, DUSP6, DYNC2H1, DYNC2I1, E4F1, ECI1, EDC4, EEF1A2, EFNA1, EFNB2, EFR3B, EGR1, EIF2AK4, ELMO1, EME1, EML3, ENAH, EPB41L4B, ERBB2, ERBB3, ERRFI1, ETS1, EVI5L, EVL, EXOC4, EXOSC10, FANCA, FANCE, FARP1, FARSB, FBXL5, FBXO3, FBXO32, FBXO38, FBXW9, FCSK, FGFRL1, FKTN, FOXC1, FOXO3, FOXQ1, FRMD4A, FRS3, FSD1, FYCO1, FZD9, GABPB2, GADD45G, GALT, GATA3, GBP2, GCN1, GDF15, GDPD1, GFOD2, GGCX, GJB2, GJC1, GJC3, GMEB2, GOLGA8B, GPT2, GRAMD1A, GRB10, GRK5, GRN, GSDMC, GSDMD, GSDME, GTPBP3, HACD4, HADHA, HAGH, HAUS2, HCFC1, HCN3, HEATR6, HELZ2, HEXD, HIPK2, HIRIP3, HIVEP2, HMBOX1, HMGCL, HNRNPA2B1, HNRNPDL, HOXC9, HRK, HSD17B7, ICA1, ICAM1, IFIH1, IFIT2, IFNGR1, IFNLR1, IFT122, IGF2R, IKBKG, IKZF2, IL10, IL15, IL17RD, IL18, IL1RAP, IMPA1, INO80D, INPP5J, INPPL1, INTS1, INTS9, IQCC, IRAK2, IRF1, IRF2BP2, IRF7, ITIH5, ITPR3, ITPRIP, JDP2, JMJD1C, JMY, JUN, KATNB1, KCTD1, KCTD11, KIF21A, KLF11, KLF4, KLF9, KLHL22, KLHL24, KLK7, KMO, KNTC1, KRABD3, KREMEN2, KRT6B, KYAT1, LAMA5, LAMC1, LAMC2, LARP6, LCA5, LDLR, LEP, LHPP, LHX4, LILRB1, LILRB3, LONP2, LOX, LPIN1, LPP, LPXN, LRG1, LRRC14, LRRC20, LRRC41, LRRC49, LRSAM1, LTA, LTB, LTO1, LUC7L3, LZTFL1, LZTR1, MANBAL, MAP3K8, MASTL, MBD6, MBP, MC1R, MCM8, MDC1, MED14, MED22, MED23, MEF2D, MFGE8, MLLT10, MLYCD, MMP7, MOB3A, MOB3C, MOCS1, MRPL43, MRPS25, MRRF, MSTO1, MTMR10, MTMR11, MTMR14, MTMR9, MTSS1, MUC1, MX1, MXD1, MXD4, MYB, MYC, MYCN, MYO10, N4BP2, NAV2, NBAS, NBPF20, NCKIPSD, NCOA7, NDE1, NDRG1, NDST2, NEDD4L, NEK1, NFIL3, NFKBIA, NFKBIE, NFKBIZ, NFX1, NGEF, NISCH, NKTR, NLRP8, NMNAT3, NMT1, NOTCH1, NOTCH2, NR1H3, NR2C1, NR3C2, NR4A2, NSMF, NSUN4, NUAK1, NUBPL, NUDT6, OLFM4, OPA3, ORC6, OSBPL5, OSGIN1, OTUD1, OVGP1, OVOL2, PABPC1L, PAN2, PARP10, PATE2, PATJ, PAXIP1, PCDH9, PCDHB9, PCSK9, PDCD4, PDE4C, PDE7A, PDP1, PDXK, PDZK1IP1, PELI2, PFAS, PFKFB2, PFKM, PHF21A, PHF3, PHLDB1, PIAS2, PIGQ, PIGV, PIK3IP1, PIK3R1, PIK3R3, PIP4K2B, PKD1L2, PLA2G2D, PLA2G4B, PLCH1, PLD3, PLEKHH1, PLPP2, PLSCR3, PLSCR4, PLXND1, PNPT1, POLR3A, PPA2, PPFIBP2, PPIL3, PPM1E, PPM1F, PPM1K, PPM1M, PPP1R13B, PPP1R15A, PPP1R16A, PPP6R2, PRAG1, PRDM1, PRELID3A, PRKD3, PRKDC, PRR14, PRR3, PRRG2, PRSS8, PSAP, PSPH, PSTPIP2, PTK7, PTP4A2, PUS1, PXDN, QSOX2, RAB17, RAB33B, RAB35, RABL2B, RAD51, RAD54L2, RAPGEF1, RAPH1, RAX2, RBBP4, RBM12B, RBM33, RBM4B, RCAN2, RCOR2, RER1, REXO4, RFX7, RHBDF1, RHBDF2, RHOBTB3, RHOF, RNF126, RNF144B, RNF150, RNF169, ROCK2, RPS4Y1, RTKN, RTTN, RXRB, SAA1, SAA4, SAFB, SART3, SASH1, SAXO6, SCAP, SCNN1D, SEC63, SELENOP, SEMA4C, SERPINA3, SETBP1, SETDB2, SGK3, SGSM2, SH3GL1, SH3PXD2A, SH3RF2, SHANK2, SHCBP1, SHMT1, SIPA1, SIX5, SLC25A51, SLC75A1, SLF1, SLX4, SMG5, SMN1, SMURF1, SNAPC1, SNAPC4, SNCAIP, SNRNP200, SNRNP35, SNRPN, SNX15, SOX18, SPECC1L, SPG7, SPHK2, SPRYD3, SPSB3, SREK1, SSTR2, ST7L, ST8SIA1, STARD13, STARD8, STC2, STEAP3, STK36, STOM, STOX2, STRADA, STX16, STX2, SUN2, SUSD2, SYT11, SYT15, TAF1L, TARBP1, TARBP2, TCF20, TESMIN, TFAP2A, THBS3, TICAM1, TJAP1, TLE6, TLR6, TLR7, TMUB2, TNF, TNFRSF14, TNFSF14, TOM1, TOM1L2, TOP3A, TP53BP2, TP53I13, TPCN2, TPD52, TPD52L2, TPM1, TRAF3IP2, TRAPPC2, TRIB1, TRIB3, TRIL, TRIM65, TRIOBP, TRPM4, TRRAP, TSC1, TSPAN10, TSPAN33, TTC39C, TTLL5, TUBB2B, TUBE1, TWF1, TYK2, TYW1B, UBAC2, UBE2J2, UBR5, UGCG, UGGT2, ULBP1, ULK1, UNC119, UNC5A, UNK, USP48, USP53, VEGFA, VEZF1, VPS13C, VPS16, VPS37D, VPS41, VPS8, WDR19, WDR7, WDR74, WDR83, WDR90, WHAMM, WRAP53, WRN, XBP1, YAF2, YIF1A, YIPF2, ZBTB11, ZBTB46, ZBTB48, ZC3H12C, ZC3H7A, ZDHHC1, ZDHHC11, ZDHHC17, ZDHHC8, ZFP36, ZFP37, ZFP42, ZFP90, ZFYVE26, ZHX2, ZKSCAN4, ZNF112, ZNF875, ZSCAN2, ZSCAN21, ZSWIM4, ZSWIM7
Column: pnas.1910278117.sd04.xlsx-2_fold-SYMBOL

Genes (152): ADH1A, ADORA1, AGER, AGT, ALOX12B, AMH, APOC3, AR, ARFRP1, BAX, BCL2, BCL2A1, BCL2L1, BCL2L10, BCL3, BDKRB1, BIRC2, BMP2, C4BPA, CASP4, CCL11, CCL15, CCL2, CCL3, CCL4, CCL5, CCL7, CCND1, CCR5, CCR7, CD209, CD3G, CD40, CD40LG, CD44, CD48, CD69, CD74, CD80, CD83, CFLAR, CR2, CRP, CSF1, CSF2, CSF3, CXCL10, CXCL2, CXCL5, CXCL8, CXCL9, CXCR5, ELF3, EPO, F3, FAS, FASLG, FCER2, FN1, FTH1, G6PD, GADD45B, GSTP1, HAS1, HBE1, HMOX1, ICAM1, IER3, IFNB1, IL10, IL11, IL13, IL15, IL15RA, IL1A, IL1B, IL1RN, IL2, IL2RA, IL32, IL6, IL9, IRF1, IRF2, IRF4, IRF7, JUNB, KLK3, LAMC2, LGALS3, LTA, LTB, MADCAM1, MMP8, MMP9, MUC2, MYB, MYC, NFKB1, NFKB2, NFKBIA, NOD2, NOS2, NPY1R, NQO1, NR4A2, OLR1, OPRM1, ORM1, PDGFB, PDYN, PENK, PIM1, PLA2G4A, PLAU, PLCD1, PRF1, PSMA2, PSMB9, PTAFR, PTGDS, PTGS2, PTX3, REL, RELB, S100A6, SCNN1A, SELE, SELP, SERPINA1, SLC2A5, SOD2, ST8SIA1, STAT5A, TACR1, TAP1, TAPBP, TERT, TFPI2, TGM2, TNC, TNF, TNFAIP3, TNFRSF21, TNFRSF9, TP53, TPMT, TRAF1, TRAF2, VCAM1, VIM, WT1
Column: pnas.1910278117.sd04.xlsx-2_fold-ABCB1; pnas.1910278117.sd04.xlsx-0_5_fold-ABCB1

Genes (714): ABCB9, ABHD12, ABI2, ACD, ACOT7, ACTB, ACTG1, ACTN4, ACTR3B, ACYP2, ADAM15, ADCY6, ADIPOR1, ADORA2A, ADPRHL1, ADRM1, AGPAT1, AGPAT2, AGPAT3, AGRN, AHNAK, AKAP1, AKT1, ALDH16A1, ALDH1A3, ALDH3B1, ALDH4A1, ALDOA, ALYREF, ANXA8, ANXA8L1, ANXA9, AP1S1, AP2A1, AP2M1, APLP2, APOL3, AQP11, ARHGDIA, ARHGEF1, ARPC4, ARRB2, ARTN, ASMTL, ASPSCR1, ATAD3B, ATG4D, ATG9A, ATP5F1D, ATP6V0C, B3GAT3, B3GNT6, B4GALNT4, BAD, BAIAP2, BAX, BCAR1, BCL2L1, BCL7B, BCL7C, BCR, BEND3, BMP1, BOLA2, BRI3, BRI3BP, BRMS1, BSG, CADM4, CAMK2G, CAMK2N1, CAMKK2, CANT1, CAPNS1, CAPZB, CASP14, CAV1, CAV2, CBX8, CCDC124, CCDC22, CCDC50, CCDC85B, CCDC86, CCDC97, CCM2, CCNE1, CD151, CDC34, CDC42BPB, CDK11B, CDK14, CENPV, CERCAM, CHCHD10, CHMP1A, CHPF, CHST14, CHTF18, CIAO3, CIC, CKAP5, CLASRP, CLEC7A, CLPTM1, CNFN, CNN2, CNOT12, CNOT3, CNPY3, COG1, COG7, COL4A5, CORO1B, CPA4, CRABP1, CREB3L4, CRTC2, CSNK1D, CSNK2A1, CSPG5, CSRP1, CTBP1, CTDNEP1, CTDSPL2, CTR9, CTSA, CTSF, CTTN, CWC22, CYB561A3, DAPK3, DAXX, DBNDD1, DBNL, DBP, DCAF15, DDB1, DDX19A, DDX24, DDX49, DEDD, DHX30, DIO2, DIS3L2, DMRTA2, DNAJB1, DNAJB12, DNAJC11, DNAJC2, DNAJC4, DNM2, DOLK, DPP3, DPP7, DPP9, DRAP1, DSTYK, DTNB, DTX2, DTX3, DUS1L, DYNC2I2, DYSF, ECE2, EGFR, EHBP1L1, EI24, EID2, EIF3CL, ELMO3, ELOVL1, ENDOG, ENG, ENTPD4, EPHA2, EPHB1, EPHX1, ERCC1, ERF, ERGIC1, ESRRA, ETV4, EXOSC4, EXOSC5, F8A1, FAF1, FAM234A, FASTK, FASTKD4, FBLN1, FBRS, FBXL6, FBXO17, FGFR4, FHOD1, FKBP1A, FLNA, FOSL1, FOXM1, FSD1, FSTL5, FXR2, FXYD5, G6PD, GAA, GADD45GIP1, GALNT10, GAMT, GATA2, GBA1, GBF1, GBP1, GCAT, GFUS, GGT1, GGT6, GHDC, GIPC1, GIT1, GJB3, GM2A, GMEB1, GMIP, GNA11, GNAQ, GNB2, GPAA1, GPAT4, GPATCH3, GPR108, GPR161, GPRC5C, GPRIN1, GPS1, GRINA, GRK6, GRTP1, GRWD1, GSTM1, GSTM4, GTF3C1, GTF3C5, H2AX, HABP4, HAUS7, HCFC1R1, HDGF, HDHD5, HERPUD2, HIP1R, HM13, HMGA1, HMX1, HNRNPH2, HNRNPL, HNRNPUL1, HOMER2, HPS1, HS6ST1, HSPA1B, HSPA2, HSPBP1, HYAL2, IFT88, IGFBP2, IGFBP4, IL17RA, IL1RAP, ILF3, INHBB, INO80B, INO80E, INPP4B, INTS4, IP6K2, IPO4, IRF2, IRF7, ISLR, ITGB4, ITGB5, ITPK1, ITPRID2, JAG2, JPT1, JUP, KCNN4, KCTD2, KEAP1, KLC3, KLK10, KLK5, KRT15, KRT16, KRT23, KRT5, KRT8, KRT80, KRT81, LGALS3BP, LIG1, LMF2, LRFN4, LRP5, LSM14B, LSM3, LSR, LTBP3, LY6E, LYAR, LYPD5, LYPD6B, LYPLA2, M6PR, MAD1L1, MADD, MAF1, MAGEA6, MAGED2, MAML1, MAP1S, MAP3K11, MAPKAP1, MARK2, MARVELD2, MARVELD3, MAZ, MBD1, MBD2, MBLAC1, MBOAT7, MBP, MBTPS1, MCCC2, MCM4, MCM5, MCM7, MDK, MED16, MED27, MED7, MEN1, METRNL, METTL9, MFHAS1, MGAT2, MGAT4B, MIB2, MICALL1, MID1, MKI67, MKNK2, MLF2, MLX, MOGS, MON1B, MOSPD3, MOV10, MPDU1, MPND, MPST, MPV17L2, MRPL12, MRPL2, MRPL4, MRPS12, MRPS2, MRPS34, MRTFA, MTF1, MTMR14, MTMR3, MVD, MVK, MYBBP1A, MYBL2, MYEOV, MYO19, MYO1C, NAA60, NABP2, NACC1, NAIF1, NBL1, NBPF10, NCAPH2, NCK2, NDST1, NDUFB1, NDUFC1, NECAB3, NECTIN1, NECTIN2, NEDD8, NELFB, NETO2, NFKBIB, NFS1, NKAP, NME2, NMU, NOC2L, NOC4L, NOL3, NOMO1, NOMO3, NPM2, NRTN, NSG2, NSUN5, NT5DC2, NT5E, NTRK1, NUBP2, NUP98, NXPH4, OGDH, OGFR, ORAI1, OS9, OSBP2, PA2G4, PABPC1, PACS1, PACS2, PADI3, PAK4, PCBP4, PCNX3, PCYT2, PDCD2, PDGFB, PDLIM7, PELP1, PGAM1, PGAM4, PGP, PHC2, PHEX, PHF1, PHKB, PIAS2, PIDD1, PIP5K1C, PITPNM1, PKM, PKMYT1, PKN1, PKN3, PKP3, PLEK2, PLEKHJ1, PLPP1, PLPPR2, PODXL2, POLD2, POLR2D, POLR2K, POLR2L, POR, POTEE, POTEM, POU2F3, PPAN-P2RY11, PPDPF, PPIB, PPM1G, PPP1CA, PPP1R12C, PPP1R13L, PPP1R15B, PPP2R3B, PPP2R5D, PRAMEF13, PRCC, PRKAR1B, PRKCSH, PRKCZ, PRKD2, PRPF6, PRR19, PRR5, PRR7, PRRC2A, PRRT1, PSMC4, PTGES2, PTK7, PTMS, PTPN6, PTPRA, PUSL1, PWWP2B, PYGO2, RAB15, RAB1B, RAB4B, RAB5C, RABGEF1, RAI1, RALY, RASSF1, RBM38, RBM42, RBPMS, RCC1, RCC1L, RCE1, RECQL4, RELA, RHBDD3, RHOB, RHOD, RHPN1, RNF135, RNF187, RNF19B, RNF214, RNF217, RNF26, RNF38, RNF40, RNH1, RNPS1, RPAP1, RPP25, RPS26, RPS6KA4, RRM2, RTN2, RTN4, S100A16, S1PR3, SAC3D1, SAMD1, SAMD4B, SCAMP5, SDF4, SDHA, SDHAF1, SEC13, SEC24D, SELENON, SEMA3F, SEMA6B, SETD3, SEZ6L2, SF1, SF3A2, SFN, SGSH, SGTA, SH2B1, SH3BP1, SHKBP1, SIGMAR1, SIPA1L3, SIRT7, SLURP1, SMAGP, SMARCB1, SMARCC2, SMARCD2, SMC1A, SMC3, SMTN, SNRNP70, SNTB2, SNX12, SNX21, SNX33, SPC25, SPDEF, SPINT1, SPNS3, SPR, SPTBN1, SRM, SRPK2, SRXN1, SSBP3, SSBP4, ST14, ST6GALNAC6, STARD10, STIM1, STIP1, STK16, STK24, STK35, STRA6, STUB1, STXBP1, STXBP2, SULT1A3, SULT2B1, SUOX, SUPT5H, SUPT6H, SURF2, SURF4, SYMPK, SYNGR1, SYT12, TADA3, TAF5L, TAF6, TAGLN2, TAOK2, TAP2, TAPBP, TARBP2, TBC1D17, TBC1D22A, TBCD, TCEA2, TCF3, TEAD4, TET1, TFPT, TGFB2, TGFB3, TGFBR3, THAP6, THAP7, THBS1, TIAL1, TICAM1, TIMP3, TINAGL1, TJP2, TKFC, TLE5, TM7SF2, TM9SF1, TMSB4X, TMUB1, TNFRSF1A, TONSL, TP53, TP53BP2, TP53I11, TPM1, TPM2, TPM3, TPX2, TRADD, TRAF4, TRAF7, TRAK1, TRIM21, TRIM28, TRIM29, TRIOBP, TRMT61A, TSC22D4, TSEN54, TSLIG1, TSPYL2, TTC9C, TUBB4B, TUBB6, TUBG1, TUSC1, TUSC2, TXNDC11, TXNDC5, TYRO3, TYSND1, UBA1, UBE2L3, UBE2Z, UBTD1, UCP2, UNC45A, UPB1, UPK2, UPK3B, USF1, USF2, USP21, USP22, USP4, USP5, VAMP2, VAV1, VEGFB, VOPP1, VPS13D, VPS18, VPS26B, VPS4A, VSNL1, VSTM2L, VWA1, WDR1, WDR5, WIZ, WNK1, WNT7B, WRNIP1, XAB2, XKR8, YIF1B, YWHAE, ZC3HAV1, ZDHHC12, ZDHHC18, ZDHHC24, ZFPM1, ZNHIT2, ZP3, ZSCAN29
Column: pnas.1910278117.sd04.xlsx-0_5_fold-SYMBOL

Genes (1100): AASDHPPT, ABCA4, ABCA9, ABCB7, ABCE1, ABTB2, ACACB, ACBD3, ACER2, ACOT12, ACP3, ACP6, ACSL4, ACTN2, ACTR3B, ADAMTS14, ADAMTS2, ADAMTS7, ADAMTSL1, ADD2, ADD3, ADGRG6, ADGRG7, ADGRV1, ADSS2, AFF3, AGBL3, AGBL4, AGER, AGFG1, AGL, AGO3, AGPAT4, AIF1L, AKAP11, AKAP7, ALOX15, ALS2CL, AMACR, AMBP, ANGPTL1, ANGPTL2, ANK3, ANKDD1B, ANKRD13C, ANKRD31, ANKRD36, ANKRD36C, ANKS1B, ANP32E, ANTXR2, ANXA5, AP1B1, AP3B1, APBB1IP, APOL5, AQP7, ARFGEF2, ARHGAP18, ARHGAP24, ARHGAP35, ARHGAP4, ARHGEF10L, ARHGEF33, ARID4A, ARL6, ARMH3, ARPC1B, ARPC4, ARV1, ASB11, ASB14, ASB9, ASXL3, ATF7IP, ATG12, ATG16L2, ATG4A, ATL1, ATP1A2, ATP2B2, ATP5MF-PTCD1, ATP6V1B1, ATP6V1D, ATP6V1E1, ATRNL1, ATRX, ATXN1, ATXN10, AUTS2, B3GALNT2, B3GALT2, B3GAT2, BAIAP2L2, BANK1, BANP, BARD1, BBOX1, BBS1, BBX, BCL9, BGLAP, BMP8A, BMPER, BPIFB4, BRINP3, BRIP1, BRPF1, BSDC1, BSPH1, BTAF1, C11orf24, C12orf75, C14orf119, C14orf132, C1D, C1R, C2CD3, C2orf15, C3AR1, C3orf49, C5, C5orf47, C6orf52, C8B, C9, CA10, CAB39L, CACNA1E, CALML4, CAMK2B, CAMKMT, CANT1, CAPN2, CAPN3, CAPN9, CASP8, CASTOR2, CASZ1, CATSPERE, CBFA2T2, CBX6, CCDC169-SOHLH2, CCDC178, CCDC185, CCDC34, CCDC40, CCDC60, CCDC63, CCDC66, CCDC73, CCDC77, CCDC89, CCN4, CCNB1, CCSER1, CD160, CD180, CD1B, CD200R1, CD36, CD55, CDC50A, CDH12, CDH23, CDK14, CDK19, CDKAL1, CDKL4, CDKN2A, CDPF1, CDV3, CELF4, CELF5, CENPI, CEP112, CEP164, CEP170, CEP70, CEP72, CFAP54, CFAP90, CH25H, CHCHD6, CHD4, CHN1, CHRDL1, CHRM2, CHRNB1, CIB4, CLASP2, CLEC16A, CLEC2L, CLSTN2, CMC1, CMYA5, CNEP1R1, CNN3, CNNM2, CNOT4, CNOT6L, CNTN3, CNTN6, CNTNAP5, COA6, COG2, COG3, COL12A1, COL19A1, COL22A1, COL23A1, COL27A1, COL28A1, COL6A6, COL8A1, COL9A1, COQ8A, COX16, COX7A2L, CPD, CPN1, CPQ, CPS1, CPSF6, CR2, CRCP, CREB5, CRIPT, CRX, CSGALNACT1, CSMD3, CSPG5, CSTF2T, CTAGE9, CTNNAL1, CTNND1, CUX2, CUZD1, CYP1A2, CYP2A7, CYP2E1, CYP2J2, CYP3A4, CYTH3, DACT1, DACT2, DAG1, DAZL, DBF4, DCAF11, DCAF8L2, DCLK1, DCLRE1C, DCP2, DCT, DDC, DDHD2, DDX1, DDX17, DEK, DGAT2L6, DGKQ, DHX9, DIO1, DNAH14, DNAH9, DNAJA4, DNAJB13, DNAJB7, DNAJC1, DNAJC25-GNG10, DNLZ, DOCK11, DPH3, DPP6, DSC3, DST, DUSP22, DYNC1LI1, DYNC2I1, DYNLT5, DYRK1A, DYRK1B, DZIP1, EBF1, EBI3, EDDM13, EDN1, EEFSEC, EFCAB3, EFCAB8, EFL1, EFNA3, EFTUD2, EGLN3, ELAVL2, ELL, ELOA2, ENAH, ENAM, ENO4, ENOX2, ENPP2, ENTPD7, ENTREP1, EPB41L5, EPHA3, EPHA6, ERG, ESPL1, ESR1, ESRRG, ETHE1, ETV3L, EVC, EXOC3L2, EXOC6B, EXOSC8, F5, FABP3, FAM110B, FAM120AOS, FAM120C, FAM131A, FAM13A, FAM13C, FAM153A, FAM162B, FAM177B, FAM229B, FAM3B, FAM3D, FANCI, FASN, FAT2, FBL, FBLN5, FBXO8, FBXW11, FBXW8, FCER1A, FCRL2, FERMT1, FEZF2, FGD5, FGF16, FGGY, FHIP1A, FHOD3, FIRRM, FLG2, FLT1, FOXE3, FOXP2, FRA10AC1, FRMD1, FRMD4B, FSD1, FUNDC2, G3BP1, GABRG2, GAK, GALNT3, GALNTL5, GALNTL6, GAREM1, GAREM2, GARIN2, GARIN6, GATA3, GBE1, GBF1, GCK, GCSAM, GFPT2, GFRA1, GFRA4, GIT2, GLI2, GMDS, GNAQ, GNAS, GNL3L, GNPAT, GOLGA1, GORAB, GORASP2, GPATCH2, GPC5, GPR156, GPR180, GPRIN3, GRAMD4, GRIA3, GRIN2B, GSDME, GSN, GSS, GUCY2F, GYS1, GZMB, H3-5, HACD4, HARS2, HAS1, HDAC8, HDAC9, HEBP2, HELLS, HERC6, HERPUD2, HHLA1, HIBADH, HIC1, HIPK2, HIVEP1, HK3, HMCN1, HMG20A, HMGN5, HNF1A, HNRNPC, HNRNPUL1, HNRNPUL2, HOOK1, HPS1, HPS3, HRH4, HS3ST2, HSD17B2, HSD17B4, HSDL2, HUNK, ID3, IFNGR1, IFNGR2, IFT56, IFT70A, IGBP1, IGFLR1, IGSF1, IKBKB, ILF3, ING3, INIP, INO80C, INPP4A, INPP5A, INPP5F, INSM2, INTS12, INTU, IP6K1, IPPK, IQCF1, IQCH, IQSEC3, IRAG2, IST1, ITIH1, ITPKB, JADE2, JAK2, JAML, KALRN, KAZN, KBTBD8, KCNH3, KCNH8, KCNJ8, KCNK2, KCNN3, KCNT1, KDM3A, KDM5C, KDM6A, KIAA0232, KIAA0408, KIAA1210, KIAA1328, KIAA1549, KIF15, KIF16B, KIF1A, KIF25, KIF27, KIF3C, KIF4B, KIFAP3, KIFC3, KIR2DL3, KIT, KIZ, KL, KLF12, KLF17, KLF9, KLHDC10, KLHL36, KLHL4, KNDC1, KPNA5, KRTAP21-2, LAMC1, LAPTM5, LBR, LENG9, LGR5, LIMD2, LIN7C, LIN9, LINC02210-CRHR1, LINS1, LMAN2L, LMO7, LMOD3, LNX2, LONRF3, LPAR1, LRFN4, LRP2, LRRC66, LRRIQ3, LRRN1, LRRTM3, LRTM1, LRTOMT, LSAMP, LUZP2, LZTR1, MAFA, MAN1A2, MANF, MAOA, MAP3K5, MAP4K4, MAPKAP1, MAST2, MATR3, MCC, MCF2L2, MCM6, MCMDC2, MCOLN2, MDH1, ME3, MECOM, MEF2A, MEGF11, MEI4, MEMO1, METAP1D, METTL24, METTL25, MFNG, MGAM2, MGMT, MICAL1, MID2, MIER1, MIF, MINDY4B, MINPP1, MKI67, MKKS, MKLN1, MKRN1, MOBP, MOXD1, MPHOSPH10, MPP4, MPZL1, MROH1, MRPL20, MRPL35, MRPL42, MRTFB, MS4A12, MTF2, MTG1, MTM1, MTMR11, MTUS2, MUC6, MXRA8, MYBBP1A, MYCBP2, MYH15, MYL9, MYO7A, MYOCOS, MYRF, MYRIP, NAA25, NAALAD2, NAT10, NBAS, NBPF20, NCOA3, NDUFA12, NDUFS6, NELL2, NEMP2, NEO1, NEXMIF, NFASC, NFIA, NFKB1, NFXL1, NIBAN2, NIBAN3, NIPSNAP3B, NIT2, NKX6-2, NLRP1, NLRP9, NMNAT2, NOL10, NOL7, NOM1, NOX5, NPAS3, NPC1, NPHP1, NPIPB2, NPPA, NPS, NR2E3, NRDC, NRIP3, NSL1, NSMCE4A, NT5DC2, NTNG1, NTPCR, NUP205, NUP35, NWD1, NXPE3, OAS2, OGDH, OLR1, OMA1, OPRD1, OPRL1, OR10C1, OR10Z1, OR51S1, ORC5, OSBP2, OSBPL2, OSBPL6, OTUD3, OTUD5, OTULINL, OVOL2, OXSR1, P2RY8, PACRG, PAG1, PAIP2B, PALM2AKAP2, PAPOLB, PAQR5, PARD3B, PARP1, PARP12, PATE1, PAX4, PBOV1, PCSK9, PDE10A, PDE6B, PDE8A, PDE8B, PDLIM4, PDLIM5, PDZD8, PEDS1-UBE2V1, PELI2, PEX19, PFKP, PGAM4, PGAP4, PGBD5, PHACTR1, PHACTR2, PHB2, PHEX, PHF11, PHF3, PHF6, PHGDH, PHKG2, PI15, PIAS1, PIBF1, PIGK, PIGU, PIGX, PIK3C2B, PIMREG, PLA2G4A, PLB1, PLCE1, PLD5, PLEKHD1, PLPP3, PLPP4, PLPPR2, PLPPR4, PLXNA2, PMEL, PNLDC1, POLD3, POLL, POLN, POLR2D, POU4F3, POU5F2, PPA2, PPARG, PPIG, PPM1A, PPP1R14D, PPP1R9B, PPP3CB, PRKAA2, PRKAB2, PRKCQ, PRKN, PROK2, PRPF40B, PRSS41, PSMD4, PSMD6, PSME1, PTBP2, PTCD1, PTN, PTPN3, PTPN5, PTPRD, PTPRG, PTRH2, PUM2, PUS7, PWWP2B, PYHIN1, QKI, QSER1, RAB11FIP2, RAB23, RAB2A, RAB3C, RAB3GAP1, RAB41, RAC1, RAD21L1, RAMP3, RAPH1, RASGEF1A, RBBP5, RBFOX2, RBM22, RBM33, RDX, REEP1, REL, RELN, REST, RFX6, RGS7, RGS8, RGSL1, RHEB, RILPL1, RIMBP2, RIMOC1, RIMS2, RIMS4, RIPOR1, RLIM, RMDN2, RMND1, RND3, RNF103, RNF144B, RNF2, RNF213, RNF216, RNF217, RNF32, RNF38, RNF44, RNGTT, ROCK1, ROS1, RPF1, RPL27, RPRD1A, RPS6KA5, RPS6KC1, RRBP1, RRP15, RSBN1, RTKN2, RTL5, RXRG, S100B, S100G, S1PR1, S1PR3, SAMD1, SAMD4A, SAMD9L, SARDH, SASH1, SCAF8, SCAPER, SCGB1C2, SCYL3, SDHAF4, SELENOF, SEMA3C, SEMA4A, SERINC2, SERPINB9, SETDB2, SETMAR, SEZ6L, SFMBT1, SFR1, SFXN5, SH3GLB1, SH3KBP1, SH3PXD2B, SH3RF1, SHC3, SHH, SHOC1, SHROOM4, SIPA1L1, SIPA1L2, SIRT5, SKAP2, SKOR1, SLA, SLAMF1, SLAMF6, SLC10A1, SLC10A6, SLC15A5, SLC22A13, SLC22A15, SLC22A23, SLC25A17, SLC25A40, SLC25A42, SLC25A46, SLC26A11, SLC2A12, SLC2A7, SLC30A8, SLC35D4, SLC35F1, SLC35F3, SLC36A4, SLC4A1, SLC4A4, SLC6A6, SLC6A7, SLC71A1, SLC8A1, SLC8A3, SLCO1B1, SLCO1C1, SLCO3A1, SLF1, SLIRP, SLMAP, SMARCAD1, SMC6, SMG9, SMIM28, SMIM5, SMNDC1, SMOC2, SMPD3, SNRK, SNRPB, SNTG1, SNX13, SNX14, SNX18, SOWAHC, SOX4, SOX5, SOX6, SPA17, SPAG17, SPATA17, SPATA18, SPDEF, SPI1, SPINK8, SPMIP5, SPOCK1, SPTLC3, SRL, SRPX, SRRM1, SRSF11, SS18, SSBP2, SSBP3, SSC4D, ST14, ST3GAL6, ST6GALNAC3, ST6GALNAC5, STAMBP, STBD1, STH, STIL, STK32A, STK32B, STRA8, STRADA, STX11, STX7, STYK1, SVEP1, SYCP1, SYCP2L, SYNE2, SYT11, SYT12, SYTL2, TAC1, TACC2, TAMM41, TANC1, TANGO2, TARBP1, TARS2, TAS2R31, TBC1D14, TBC1D30, TBC1D32, TBC1D4, TBL1X, TBX15, TBXAS1, TCAF1, TCERG1L, TDG, TDP2, TDRD5, TECTA, TEF, TENT5D, TEX13A, TEX13D, TEX47, TFAP2C, TFR2, THADA, THAP10, THOC2, TIMP4, TIPRL, TJP2, TLK1, TMEM115, TMEM120B, TMEM168, TMEM170B, TMEM178B, TMEM182, TMEM184A, TMEM202, TMEM213, TMEM233, TMEM266, TMEM45A, TMEM65, TMEM87A, TMPRSS11D, TMPRSS15, TMTC3, TNFRSF25, TNNI3K, TNS3, TOE1, TOGARAM1, TOMM70, TOP1, TOR3A, TPGS2, TPH2, TPM2, TRABD2A, TRABD2B, TRAF3, TRAPPC9, TRDN, TRIM17, TRIM4, TRIM71, TRIO, TRMT1L, TRPC5OS, TSKU, TSNAX, TSPAN11, TSPAN12, TSPAN4, TTC23, TTC23L, TTLL5, TTLL9, TULP4, TXLNA, UBA6, UBASH3B, UBC, UBE2T, UBL7, UBQLN4, UBXN1, UGT2A2, UGT3A2, UIMC1, USF3, USH1C, USH2A, USP4, USP9X, UTF1, UTP4, VAV2, VCAN, VDAC2, VEGFC, VHLL, VPS13B, WASF1, WDPCP, WDR3, WDR35, WDR59, WDR64, WDR88, WDR93, WFDC11, XKR3, XRCC5, YBEY, ZAP70, ZBBX, ZBED6, ZBTB16, ZBTB25, ZBTB40, ZBTB8A, ZBTB9, ZC3H11D, ZC3H13, ZC4H2, ZDHHC14, ZDHHC15, ZDHHC9, ZFP37, ZFP64, ZFPM2, ZFX, ZMAT4, ZMYM1, ZMYM4, ZNF174, ZNF212, ZNF280C, ZNF326, ZNF35, ZNF385D, ZNF397, ZNF410, ZNF536, ZNF644, ZNF684, ZNF717, ZNF727, ZNF773, ZNF784, ZNF827, ZNF831, ZPBP, ZSCAN12, ZSCAN25
Column: pnas.1910278117.sd03.xls-Sheet1-ClosestTSS_Symbol

Genes (689): ABCE1, ABHD5, ABRACL, ACADVL, ACAT1, ACKR1, ACOT13, ACSS3, ACTN3, ADAM22, ADAM32, ADAMTSL1, ADGRG7, ADK, ADORA2A, ADRM1, AFF1, AFG2A, AGBL3, AGPAT5, AGXT, AK5, AKAP17A, AKIP1, ALOX5AP, ANGPTL3, ANKRD13A, ANKRD53, AP2A2, APEH, ARHGAP15, ARHGAP36, ARL6IP6, ARMC9, ARPC1B, ARPC4, ARV1, ASB7, ASPHD2, ASXL3, ATP1A4, ATP6V1A, AWAT1, B4GALNT3, BANF2, BBS5, BCL2L13, BDKRB2, BFSP2, BGLAP, BLTP1, BMP3, BMP8A, BMX, BNIPL, BPIFA2, BPIFB2, BRCC3, BRD3OS, BRDT, BRINP2, BROX, BSN, BTBD16, C14orf119, C15orf61, C1QTNF1, C20orf144, C2orf15, C5orf47, C6orf58, C8A, CALHM6, CAPN9, CARMIL2, CATSPERE, CBLL2, CBY1, CCDC120, CCDC150, CCDC172, CCDC18, CCDC28B, CCDC77, CCDC83, CCN1, CCN4, CCNG2, CCNT2, CCR2, CCR4, CD1E, CD28, CDC40, CDHR2, CDK2, CENPH, CENPN, CEP15, CEP95, CETN1, CFAP68, CFH, CHAF1B, CHPT1, CHRAC1, CHRM3, CHRNB1, CKS2, CLCN3, CLDN20, CLIC4, CMPK1, CMSS1, CNBD2, CNGA3, CNIH4, CNNM4, CNOT10, CNTRL, COL27A1, COL4A3, COLGALT1, CPED1, CPSF3, CPSF4, CR1, CRCP, CREB3, CRHR1, CRISPLD1, CRTAM, CRYBB3, CRYBG3, CSE1L, CSK, CSPP1, CTCF, CTDSPL, CTH, CUTC, CYP2C18, DBF4, DCAF11, DCAF17, DCAF4, DCBLD1, DCPH1, DCSTAMP, DDX42, DEPDC7, DESI2, DGAT2L6, DHODH, DHX30, DIS3L, DISC1, DKK1, DMAP1, DNAAF19, DNAH9, DNAI3, DNAJC3, DNAJC6, DPCD, DR1, DRP2, DYNC2I1, DYNC2LI1, DYNLT5, EAF2, EDN1, EDN3, EFCAB9, EFHD2, EFNA3, EIF4EBP3, ELMOD1, ELP2, ELSPBP1, EMG1, EMP3, ENO4, ENTREP1, EPB41, EPHB1, ETFRF1, ETS2, FAIM, FAM131A, FAM170A, FAM177B, FAM20B, FAM217B, FAM3B, FARS2, FBXO4, FBXW10, FBXW12, FGD5, FIRRM, FMO4, FOCAD, FOXD2, FOXI1, FOXK1, FPGT, FPR2, FXN, GABRB1, GALNT11, GALNT16, GANC, GARIN2, GARIN6, GARNL3, GEN1, GIMAP7, GINS1, GLE1, GLIS2, GLP1R, GLS, GNA15, GNB2, GNG10, GNG3, GNL3, GOSR1, GPR17, GPR180, GPR34, GPR88, GRK4, GRPEL2, GSTO1, GTPBP8, H2BC26, HADHB, HAS3, HAX1, HERC5, HMGCR, HNRNPUL1, HOOK1, HPRT1, HPS6, HS2ST1, HSBP1, HSCB, HSPA12B, IARS2, ICE1, IDUA, IFI16, IFI35, IFIT2, IFT56, IL10RB, IL13RA1, IL17RB, IL18BP, IL19, IL23R, ING3, INKA1, IRAK1BP1, IRF4, ISL2, ISM1, ITIH3, ITPR1, KCNH3, KCNK3, KIAA1328, KIAA1671, KIAA1958, KIF4A, KISS1R, KLHDC2, KLHL18, LAIR2, LAMA3, LAMC1, LAMC2, LAMTOR2, LAYN, LDLRAD3, LGR5, LHFPL3, LIPJ, LMO7, LNP1, LRFN3, LRP5, LRRC14B, LRRC28, LRRC42, LRRC70, LRRC9, LRRTM3, LRTM2, LRTOMT, LSM6, LVRN, LYPD6B, MAB21L3, MAEL, MAFF, MAGEB10, MANF, MAP3K21, MAPK7, MAPRE2, MARK4, MATR3, MCM8, MDFIC, MDH1, MDM4, MEIG1, MELK, METAP1D, MGAM2, MGST1, MIER1, MIF, MILR1, MIOS, MIXL1, MLF1, MND1, MOGAT1, MON2, MORF4L1, MRPL1, MRPL40, MS4A13, MTMR1, MTR, MTRR, MXI1, MYH7B, MYL5, MYL9, MYO18B, MYO1H, MYO6, MYOCOS, MYRF, MYT1, NAA60, NANOS1, NECAP1, NEDD1, NELFCD, NEURL1B, NFIC, NFKB2, NIPAL1, NKAIN2, NNMT, NOL7, NPFFR2, NPNT, NPS, NR2C2, NR2E3, NRK, NRP2, NUBPL, NUP205, NUP214, NUP42, NUP50, NXNL2, NXPE3, NXT2, OGFOD1, OGG1, OPN1LW, OPTN, OR10C1, OR2F2, OR4B1, OR6K6, OTOG, OTULINL, OXNAD1, PACRG, PAK2, PAK3, PALM2AKAP2, PARP3, PATE3, PBX3, PCDHA13, PCDHAC1, PCNT, PDE4B, PDE9A, PDXDC1, PEX7, PFDN5, PGK1, PHF2, PHF20L1, PHOSPHO2, PIK3R2, PLCG1, PLCL2, PLEKHA2, PLEKHD1, PLEKHH1, PLEKHH2, PMPCA, PNLDC1, POLB, POLD1, POLR1D, POLR2B, POLR3C, POU4F3, PPARG, PPP1R12B, PRG4, PRIM2, PRKAA2, PRKCG, PRMT2, PRPS2, PRRG4, PRRT2, PRSS21, PRSS35, PSENEN, PSMC4, PSMC6, PSMD4, PTH2R, PWWP2B, QSOX1, QTRT1, R3HDM1, RAB5A, RAP1A, RASA2, RBAK, RBAK-RBAKDN, RBBP4, RBMS3, RCC1, RCN2, REP15, RFPL4A, RFX6, RFXANK, RGS20, RIOK3, RLIG1, RMND5A, RNF128, RNF144B, RNF20, RNF213, RNF217, RNF40, RPE, RPGRIP1, RRM1, RRP1B, RTL9, RTN3, RUVBL2, RWDD3, RXFP4, S100A9, S100G, SAXO2, SCART1, SCEL, SCLY, SCX, SDCCAG8, SDHAF2, SEC24A, SEMA4A, SEMA4F, SERINC2, SERPIND1, SETDB2, SETMAR, SFR1, SGCA, SGIP1, SGPL1, SH2B2, SH2D6, SH3BGRL, SHROOM2, SKOR1, SKP2, SLC22A13, SLC22A4, SLC25A31, SLC26A11, SLC26A2, SLC27A3, SLC32A1, SLC35A3, SLC4A1AP, SLC6A7, SLCO1B1, SLCO1B3, SLX4IP, SMC4, SMCO2, SMG7, SMIM10L1, SMIM19, SMIM28, SMIM3, SMIM5, SMOC1, SNAP23, SND1, SNN, SNPH, SNRPD1, SNRPE, SNTB2, SNX15, SNX30, SNX9, SON, SOWAHC, SOX4, SPA17, SPATA1, SPATA17, SPATA31A6, SPDYE5, SPINT1, SPMIP7, SPNS2, SPNS3, SPR, SPRTN, SPRY1, SRSF11, ST14, STAMBP, STAP1, STBD1, STH, STK17A, STK32A, STXBP1, SUPV3L1, SWSAP1, SWT1, TAAR9, TACC2, TARS2, TATDN3, TAX1BP1, TBC1D14, TBC1D15, TBC1D22A, TBCEL, TBXAS1, TCTA, TDRD1, TECTA, TEKT2, TEX13C, TEX264, TEX29, TEX55, TFG, TGFBR1, THEMIS2, THRA, THSD4, TIAM2, TIGD2, TIMM17A, TJP2, TLCD3A, TLNRD1, TMC2, TMEM106B, TMEM14C, TMEM175, TMEM213, TMEM233, TMEM45A, TMEM51, TMEM52B, TMEM70, TMIE, TMT1A, TNFRSF17, TNNI3K, TNRC6B, TOE1, TOMM20L, TOP6BL, TOR1AIP1, TPD52L1, TPO, TRAFD1, TRHDE, TRIB1, TRIM32, TRIM42, TRMT11, TRPC5OS, TSACC, TSEN2, TSHB, TTBK1, TTC23L, TTC38, TTC39C, TTC9C, TTPAL, TXNDC17, TYW2, TYW3, UBAP1, UBAP2L, UBE2E1, UBE2U, UBXN2A, UBXN2B, UCHL3, UFL1, UNC50, UPK1B, UQCC5, USP10, UTF1, UTP20, UTP3, UTRN, VDAC2, VPS37D, VPS50, VSX2, WASHC2A, WDR11, WDR6, WDR83, WDR88, WEE2, WFDC13, WNT16, WNT5B, XPNPEP3, YAE1, YJU2, YJU2B, YKT6, YWHAB, YWHAH, ZAP70, ZBED11, ZBTB1, ZBTB8A, ZCWPW2, ZDHHC4, ZIC2, ZMAT2, ZMIZ2, ZNF212, ZNF283, ZNF346, ZNF410, ZNF483, ZNF549, ZNF581, ZNF638, ZNF660, ZNF664, ZNF74, ZNF789, ZNRF1, ZP3
Column: pnas.1910278117.sd03.xls-Sheet1-Downstream_FW_Symbol

Paper: PMC7334450 (part 1 of 3)
